Source: Rummagene, which extracts columns of genes from supplementary tables. Genes are given as human symbols even where the study used another organism, and not in the table's order.

Genes (6): PRB3, CLIC1, BAG6, GPANK1, MSH5, C6orf47
Column: nsa-17-1.nxml-Table_2-Formulation; nsa-17-1.nxml-Table_4-Unnamed_0

Paper: PMC10799622
